Source: Rummagene, which extracts columns of genes from supplementary tables. Genes are given as human symbols even where the study used another organism, and not in the table's order.

Genes (19): ATP5F1A ATP5F1B ATP5F1C ATP5F1D ATP5F1E ATP5MC1 ATP5MC2 ATP5MC3 ATP5ME ATP5MF ATP5MG ATP5PB ATP5PD ATP5PO ATPAF1 ATPAF2 MT-ATP6 MT-ATP8 TMEM70
Column: main.nxml-Table_2-Human_Gene

Paper: PMC12663853
